Source: Rummagene, which extracts columns of genes from supplementary tables. Genes are given as human symbols even where the study used another organism, and not in the table's order.

Genes (10): TLR6, TLR1, TLR2, TLR7, TLR3, TLR10, TLR5, TLR4, TLR9, TLR8
Column: main.nxml-Table_1-Ligand

Genes (26): PROCR, ACE, VEGFA, XPO5, DROSHA, FOXP4, IL6, MMP2, TP53, NOS3, PGR, THBD, CTLA4, MMP9, IL18, IL17A, F2, SERPINC1, RAN, FOXP3, SELP, F5, F13A1, IL10, MTHFR, SERPINE1
Column: main.nxml-Table_2-Gene

Paper: PMC11333914
